Paper: PMC11283558
Gene lists read by software from the paper's tables and supplementary files (Rummagene). Names were converted to human gene symbols, whatever the organism studied; row order is not kept.

Column: 41467_2024_50611_MOESM6_ESM.xlsx-S7D6_UP_only_in_G4-Gene_Name
Genes (72): CXCL14, STRA6, PDE4D, UPK2, CASZ1, LOXL2, ISYNA1, LOC128125816, PAX6, STK40, GCK, UBA5, CD36, ARHGAP29, MSANTD3-TMEFF1, SH3BGRL2, MEST, EDN1, SEPTIN8, NR2F2, SUMO2, EMP2, KRI1, IGFBP7, INTS3, VGLL1, RND3, MAP1S, CLDN15, SEZ6L, LRCH3, MEIS1, CERKL, CRABP1, KCNH7, HAND1, VWA5A, BGN, PNPLA6, CDON, MAD1L1, PHLDA1, SMC6, SYT4, C1orf50, CD9, HAP1, SNX11, CACNB3, VTCN1, PTH2R, NUP42, IFI16, MDK, PAM, SLC2A3, WDR20, RELCH, COQ6, SMN1, UBXN11, CEP83, PKN1, AMOT, ZNF573, CRABP2, MARCHF8, ELMO3, ITGA5, MXRA8, LMX1B, ATG16L2

Column: 41467_2024_50611_MOESM7_ESM.xlsx-Sheet1-GENE
Genes (47): NKX6-1, PDLIM4, ARX, NEUROD1, LCORL, SLC18A1, LEPR, HNF4A, FGFR1, RGS2, INS, LMX1A, SOX9, FRZB, PSIP1, PCSK1, MEIS1, GAPDH, HHEX, TBX3, DDC, EHF, PBX1, NR5A2, FGFR2, KRT19, PAX6, POU3F1, KRT7, GABRG2, PRSS1, PAX4, TRPA1, GCG, PDX1, ETV1, TPH1, RBP4, ISL1, BHLHE40, ERBB4, CDX2, PRG4, SST, GATA4, CREB1, CHGA

Column: 41467_2024_50611_MOESM10_ESM.xlsx-Fig_1-Batch_60; 41467_2024_50611_MOESM10_ESM.xlsx-Fig_1-Unnamed_46; 41467_2024_50611_MOESM10_ESM.xlsx-Fig_1-Unnamed_49
Genes (5): GAPDH, INS, GCG, HHEX, SST

Column: 41467_2024_50611_MOESM10_ESM.xlsx-Fig_1-Batch_61; 41467_2024_50611_MOESM10_ESM.xlsx-Fig_1-Unnamed_56; 41467_2024_50611_MOESM10_ESM.xlsx-Fig_1-Batch_63; 41467_2024_50611_MOESM10_ESM.xlsx-Fig_1-Unnamed_67; 41467_2024_50611_MOESM10_ESM.xlsx-Fig_1-Unnamed_70; and 3 more
Genes (8): CHGA, HHEX, SST, INS, GCG, NKX6-1, PDX1, GAPDH

Column: 41467_2024_50611_MOESM10_ESM.xlsx-Fig_1-Unnamed_59; 41467_2024_50611_MOESM10_ESM.xlsx-Fig_1-Batch_69; 41467_2024_50611_MOESM10_ESM.xlsx-Fig_1-Unnamed_90
Genes (7): SST, GAPDH, HHEX, PDX1, INS, CHGA, GCG

Column: 41467_2024_50611_MOESM10_ESM.xlsx-Fig_4-Unnamed_2
Genes (251): GSDME, NR2F2, GDAP1, RGS12, BLOC1S3, WDR20, CD177, LOXL2, ID1, DEPDC7, TMEM54, ERVH48-1, C1orf50, FAM91A1, EDN1, TMLHE, PYY, PLAU, UPK2, RTL8C, MXRA8, PDE4D, PTGES, CTSD, SLC35H1, TRIM32, ZNF383, SYNE2, COQ6, MASP1, HABP2, CRABP2, ID3, PAX6, CYP2S1, SNX11, MAD1L1, CLIC3, PRR5, MCM2, MOSPD3, TBX3, MEST, ARHGAP29, CD36, ERV3-1, SEZ6L, ACSL5, CRABP1, PAM, MEIS1, FXYD5, CAVIN1, H1-4, EFEMP1, PKN1, ATG16L2, SCNN1A, ANXA1, IMMP2L, TDO2, PROX1, MTTP, CLDN15, ITGA5, RTL8B, SMN1, BROX, CST6, MANBA, CCN1, SLC34A2, CCN2, TRIM29, TTK, AATF, PRR11, ACTN4, NCOR2, PINLYP, JOSD2, TPM2, CXCL14, MARCHF6, KRT5, COL9A2, AKR1C2, HAND1, LAMA5, ANXA2, AREG, NUP42, PLA1A, TACSTD2, FBXO27, MMP11, VAC14, PHLDA1, SUMO2, CLTRN, SPRR3, CDV3, ZNF573, MMD, WNT5A, EHD2, CYP1B1, VTCN1, AMOT, MUC16, INTS3, SRCAP, SLC2A1, KRT16, COPG2, CTSE, VCAN, S100P, MOB3B, BCAT1, TMEM86B, HSPB8, WNT11, GFUS, PAN2, SGCE, MSANTD3-TMEFF1, STIM1, SLC2A3, RABL6, EPB41, SPARC, ACKR3, IFI16, IGF2, STRA6, TMEM259, VGLL1, PTH2R, SULT1B1, RND3, LRCH3, NECTIN4, SYT4, RELCH, FGA, SACK1D, EPAS1, WDR7, VWA5A, BBIP1, TMC6, KIF2C, FBXO5, CASZ1, ELMO3, BTN2A2, LRRTM1, C2orf76, SLC1A5, BGN, DPYSL3, SEPTIN8, PRSS8, ZNF331, SLCO2A1, ISYNA1, EMP2, H3C11, SMG1, LSM4, TNFRSF12A, RAB37, IL2RG, GPRC5A, GRHL2, SMC6, BOK, MMP1, MICAL3, CERKL, DNAJC10, NONO, FREM2, SPP1, CREG1, FHIP2A, UBA5, BAG1, LRRN4, JMJD8, AGRN, RPS15, OGFOD3, KANK4, SSH3, NF2, CSNK2A2, FAT1, RIPOR1, HAP1, STK40, IL32, PRIM2, THBS1, SH3BGRL2, CEP83, H3C7, UBXN11, ZNF320, IGFBP7, HSPG2, NHERF1, DNASE1L3, MAP1S, MAP3K13, ERO1B, CDON, HELZ2, LMX1B, GCK, DNAJC22, CD9, CHD7, LCP1, LOC128125816, MDK, SLC2A14, PRUNE1, PIM3, MARCHF8, CYP1A1, FSTL1, H3C4, CLDN12, PTP4A1, PNPLA6, MACIR, LOC127903862, CACNB3, CLU, S100A12, MPZL1, KCNH7, ADAMTS1, PENK, FHL2, KRI1, S100A4, ZFP36L1, ROBO1

Column: 41467_2024_50611_MOESM10_ESM.xlsx-Fig_4-Fig_4e
Genes (277): ZNRF1, PPWD1, GMFB, NCOA7, AKAP14, HSD17B2, MOAP1, GATM, LMX1A, GTF2H3, ABCG2, SLC6A6, FGB, ZNF397, DDX27, INS, UTP4, PLD1, DPP4, L3MBTL2, DAG1, CCDC157, SERPINA1, OLFML3, IRF1, ACTC1, SORBS1, KCNK16, GSTA2, PRKAR1B, RREB1, SELENOP, HYCC1, EGFR, NEUROG3, ANXA13, ZNF747, WNT5A, SPATA2, CFAP276, SLC35G1, AREG, SLC5A5, TTC31, MAP7, TMEM135, ALB, LOC128125816, MEP1A, CUBN, EDN1, TM6SF2, THBS3, ABCF3, C15orf40, PRKRIP1, OCLN, FGG, WDR55, SULT2A1, GATAD2A, LRRC8D, PIPOX, APOA4, LRRC8A, LRRIQ1, RBP4, THBS1, INSR, PCSK5, UBASH3B, PSEN2, PRR15, CALCOCO1, DMD, CFAP126, FAM156B, CRYBA2, KRI1, CTBP2, RBM3, ABCC10, ARFIP1, TDO2, CIMIP1, MEIS1, SANBR, DNAJC14, ASCL2, APOA1, CHGB, GUCY2C, DPP6, ANO6, CTU2, IFIT5, AHSG, CEP83, IFI6, CASZ1, MYBBP1A, DNASE1L1, BTRC, TUBA4B, API5, ESRRA, GNRH2, CLXN, RBM23, PLPPR3, SCAMP5, TARBP1, DGAT1, PCSK1N, CARS1, UNC93A, MGA, ZNF696, MTHFD1, SMIM32, MTIF2, ACOX2, SLC13A2, HLA-DRB1, GNS, PFKP, IGSF9, CLSTN2, TMEM184C, ZMYND10, RIF1, APOC3, DAB1, ZC3H14, APOB, XPNPEP3, PHYHIPL, G0S2, PTPRN, THSD4, NR5A2, SLPI, DCAF6, XRN1, TPH1, MICA, ARHGAP45, FAM120AOS, PKP2, TMEM175, SPMIP5, F7, EXOC3, COQ10B, LGALS8, RBP2, NUP50, MAP3K4, AREL1, RNF123, CHGA, CORO1A, CIBAR2, CYP51A1, AQP1, DPEP1, EDC4, PAN2, PITX2, THEM4, MECOM, BAIAP2L2, SLCO2B1, ANPEP, DUOX2, GSTA1, SLC13A5, ECRG4, ENPP2, SLC38A7, FAM163A, AGT, ABCD3, PCYT1A, TSPAN1, REEP1, CA3, CAV2, DDC, CCL20, SLC12A2, TNC, CEP78, NDUFA5, AHR, ACTA1, ABCB8, SCD5, AOAH, ACAP1, COG2, SH3BP4, IARS1, PLAC8, GPAT3, STC1, GLUD1, AFP, TH, UBXN11, SYT4, TMEM107, CCNJ, SGK1, DNPEP, SERPIND1, SYP, PNPT1, MFN2, POGK, TONSL, CFTR, DCPH1, SFXN3, LYRM7, DIO3, DNAJC11, ALDH1B1, RFX5, NPPB, SLC2A5, NRF1, ZNF714, IDNK, S100A14, SETD2, DEGS1, HYLS1, VSNL1, BTBD19, PDP1, IFT80, TOE1, STRIP1, TNFRSF19, ASB13, PRODH2, HOPX, RNF24, IL23A, KCNH6, GLYR1, F3, RBKS, PTPN13, ARHGAP35, GRHL1, CADM2, VCL, RRP12, PFAS, GEMIN4, DEAF1, ELMO2, GAPVD1, MAT1A, IGFBP3, FBXO11, RAB37, FEV, EDNRA, PHF8, DHX8, COL2A1, ECD, PTHLH, TBC1D1

Column: 41467_2024_50611_MOESM10_ESM.xlsx-Fig_4-Fig_4f
Genes (107): PLA1A, DDX59, NSD3, BAG1, POTEE, SLX1A, GADD45GIP1, PTPRU, PPP1CC, SELENOS, NEFL, RBM33, TMEM42, MOCS2, REPIN1, ZNF730, ANAPC10, ZC3H11A, LIN37, CDIPT, TMEM39B, PINLYP, TNRC6B, NSUN7, GADD45A, RBBP6, FBXO2, PPP2R3C, ZNF580, SPIDR, NMB, AIMP1, ITFG2, EBF4, CINP, DHX32, NOL12, MXD1, ZMYM3, EFNB1, EXTL2, TTK, SNX12, ACSM3, HDAC7, CDPF1, NPW, PICK1, KRABD5, RAD51C, SLC25A1, POMGNT2, ZNF444, TTC39B, ERBB2, RANBP17, TMEM259, TUT1, NF2, PHF19, GMEB1, SHMT1, LAMP1, MAOA, TGFBR3, MIS18BP1, MINDY2, GTF2IRD2, RAVER1, NDUFAF2, TANGO2, TGIF2-RAB5IF, MYRF, ASNS, RAI14, MKRN2, BCL7A, BTN2A2, DLL1, TBC1D22A, MRPL23, NPM3, CMC1, JPT2, NEFM, ADAM15, SMTN, FAH, WIPF1, CCDC138, SIPA1L1, BPTF, NRP1, IFI16, PPIG, PIGP, RNMT, SLC16A3, DTX2, HPCAL1, AGTRAP, IGFL3, INF2, RGS10, SREK1IP1, RAMP2, GCDH

Column: 41467_2024_50611_MOESM10_ESM.xlsx-Fig_4-Fig_4g
Genes (241): H3C11, C1orf122, UBTF, RTL8C, THBS1, ZNF821, SPARC, SLCO2A1, CFC1B, RIPOR1, TMC6, HTRA1, RPS15, MUC16, TPBG, ROBO1, DCUN1D4, NUP42, STRA6, CTSD, KIAA0408, C7, CCDC126, LGALS2, GHRL, SEC61A2, SSH3, CST6, DPYSL3, MICAL2, LAMA5, MT1B, FREM2, PTP4A1, PRKDC, STIM1, CLDN15, RTL8B, WDR7, SLC18A2, SRCAP, TOGARAM1, HSPG2, GNG3, HPX, CLDN18, NUDT16L1, PTP4A3, SLC2A14, STC1, POLR3E, S100P, MXRA8, COPG2, BOK, BROX, NHERF1, EVL, DNASE1L3, SLC2A1, IGFBP7, TDO2, IGF2, PIM3, AHI1, KRT5, SREK1, PMF1-BGLAP, COLQ, MMP11, TSFM, COL3A1, LDHD, APOH, TRIM32, MAP3K4, APOM, ZNF383, GRHL2, PAQR7, AMOT, CDON, VTCN1, AKR1C2, BAG1, NCOR2, TBCK, MANBA, PTHLH, ZNF320, NONO, PAN2, CORO1A, MACIR, EHD2, AHSG, NKX6-3, SPRR3, NPY1R, ERO1B, PINLYP, BLTP1, CLU, VOPP1, CDC50A, EMP2, DNAJC10, EPAS1, VAC14, CYP1A1, BCAT1, HECTD2, HELZ2, TMEM259, CD36, LUM, SPOCK3, PDE2A, TRIM29, GSTA2, UBA5, BGN, CD177, H1-4, CES1, SLITRK1, RIC8B, SPP1, TPM2, TACSTD2, RELCH, CRABP2, LOC127903862, CCN1, COL9A2, CACNB3, MMP1, IL20RA, SGCE, GRIA4, MT1H, MAP3K13, TMEFF1, HSPB8, KMT5C, PKN1, TBX3, RAB37, IFI16, CRADD, FBXO27, CFAP95, ZNF331, LOXL2, BBIP1, FHIP2A, KRT16, LAMTOR5, CCZ1B, TRIM16, TMEM54, PROX1, SETD9, SLC25A14, HAND1, MGA, LRRN4, CD52, GABRP, PCSK1, PRUNE1, SFRP2, MS4A8, HAP1, MIA3, PRSS8, S100A4, MOSPD3, GAST, NECTIN4, HABP2, GIPR, SYNE2, LOC128125822, KCNS3, SLC1A5, MEST, CDK2AP1, CTSE, ZFP36L1, CAVIN1, CELA3A, YTHDC2, PYY, PPP2R3C, PTH2R, UBE3A, CMC2, AGRN, ADAMTS1, ID1, GPRC5A, MAD1L1, PLCB4, RBP4, PENK, ERV3-1, MICAL3, MT1M, AATF, JMJD8, CYP1B1, TMEM86B, OGFOD3, CCL2, TMLHE, ERVH48-1, KANK4, ACTN4, NF2, MPZL1, EFEMP1, APOA2, PRR5, PKIA, MNX1, FAM162B, CXCL14, UCHL1, SLC2A3, PROZ, ACKR3, ANXA1, ART5, CYP2S1, DHPS, SULT1B1, CD9, PTGES, PLAU, OXT

Column: 41467_2024_50611_MOESM10_ESM.xlsx-Fig_4-Fig_4h
Genes (217): KRT16, SLITRK1, PCSK1, PRIM2, S100A12, GAST, SPARC, EPB41, STIM1, CCZ1B, BOK, DEPDC7, CCN2, CSNK2A2, IL2RG, ANKRD36C, SLC34A2, LYZ, HSPB8, LUM, IMMP2L, UBA5, AREG, PAQR7, BTN2A2, DCAF10, GFUS, SMOC2, MXRA8, H3C4, COL3A1, EFEMP1, WNT11, LRRTM1, PMP22, UBE3A, LSM4, PTHLH, FREM2, EPAS1, CLDN15, C2orf76, SMG1, PLA1A, IL20RA, MSANTD3, DPYSL3, GRHL2, ID3, MAP3K13, NKX6-1, GNG3, JOSD2, DNAJC22, CELA3A, UPK2, TNFRSF12A, HAND1, STX10, SLC35H1, FBXO5, H2BC8, MARCHF6, FAT1, DNASE1L3, PTH2R, CES1, H2BC14, FXYD2, CDV3, CYP2S1, LRRC51, CORO1A, TRIM16, TTK, BLTP1, FHL2, GDAP1, MCM2, TDO2, SLC18A2, THBS1, CERKL, VCAN, LCOR, RGS12, CYP1B1, SETD9, CLTRN, LARGE1, PDE2A, ARHGEF40, NUP42, SLC2A3, ANXA2, MOSPD3, MOB3B, ZNF836, CD68, CD52, WNT5A, COPG2, LCP1, CLDN12, VOPP1, CFAP95, UCHL1, NDRG4, SLC1A5, CACNB3, POTEE, DNAJC12, JMJD4, IL32, SACK1D, KIF2C, PRR11, UBTF, SCNN1A, GRIA4, ANXA1, STRA6, TOGARAM1, ADAMTS1, ZNF579, PKN1, RCBTB2, COL4A6, HSPG2, RSF1, CDKAL1, PROX1, ROR2, TMEFF1, FSTL1, CCDC126, CLN6, FARP2, PRR5, BCAT1, H3C7, COQ6, TBX3, CCDC69, MMP1, DCUN1D4, ZNF821, CYB561D1, MEST, GPD1, HERPUD2, NKX6-3, ANTXR2, MMD, KCNA5, ZNF69, ZNF428, PTBP2, CCN1, TRAPPC2, MASP1, ZFP36L1, CHD7, H1-4, LDHD, TMC6, CLDN18, PKIA, ANKRD36B, MTERF4, EMP2, SPOCK3, RABL6, FXYD5, NPY1R, SLC2A14, CBX6, C7, NECTIN4, SH2D3C, TSFM, CRADD, CDON, MTTP, ATP6V1C2, PINLYP, TRIM29, ACKR3, CHST8, ZACN, NUDT16L1, FGA, S100A4, ACSL5, CD9, CLIC3, GSDME, SYNE2, EHD2, ID1, ALKBH5, MPZL1, MNX1, GABRP, KLC1, CREG1, INTS3, CREBZF, VTCN1, CYP1A1, S100P, MACIR, CTSD, PPP2R3C, AMOT, TARBP1, BLOC1S3

Column: 41467_2024_50611_MOESM10_ESM.xlsx-Fig_5-Fig_5a_b_c_f_g
Genes (6): MEIS1, CREB1, PBX1, BHLHE41, EHF, ETV1

Column: 41467_2024_50611_MOESM10_ESM.xlsx-Sup_Fig_1-Unnamed_0
Genes (14): MUC2, KRT7, ARX, LDLR, PCSK9, GCG, NKX6-1, REG1A, SST, DMBT1, PDX1, INS, HHEX, NEUROD1

Column: 41467_2024_50611_MOESM10_ESM.xlsx-Sup_Fig_7-Unnamed_15
Genes (8): PCSK1, PDLIM4, EHF, GABRG2, ETV1, FRZB, BHLHE41, PSIP1

Column: 41467_2024_50611_MOESM10_ESM.xlsx-Sup_Fig_11-Unnamed_16
Genes (10): NR5A2, PAX6, PRSS1, KRT19, HNF4A, TBX3, CDX2, PAX4, SOX9, GATA4

Column: 41467_2024_50611_MOESM10_ESM.xlsx-Sup_Fig_11-Unnamed_17
Genes (8): KRT7, DMBT1, REG1A, MUC2, LDLR, FABP1, PCSK9, LGR5
